Source: Rummagene, which extracts columns of genes from supplementary tables. Genes are given as human symbols even where the study used another organism, and not in the table's order.

Genes (484): SAMD7, MAP2K6, TRMT11, MOS, RFX7, TRAPPC6A, NCDN, R3HDM2, LYLDT1, FAM133A, CCR9, CYP27B1, DEF6, SAMHD1, RUNDC3A, CRIP3, FLII, RNF207, TMEM128, NLRP1, PTPRB, TUBB1, CTRB2, CERKL, RIOK1, TMPRSS11A, SERINC1, GART, NEXMIF, PREX2, QRFP, RYR2, GRIP1, LIPF, SIGLEC5, E2F7, GTPBP4, PUS3, TXNRD1, COL6A2, HCN4, SRF, ABCB7, ADAMTSL1, MITF, LCA5, CDX4, SLC39A6, SLC11A1, PRPF31, CRYBG2, RBMS3, ACVRL1, TRIM47, COL9A2, SNX30, OR4C6, COQ4, MYO1F, MID2, C7orf33, OR10J1, C10orf88, TBC1D26, QRICH1, CCDC39, ATP4A, JPH1, MET, TMOD1, ALKBH8, ZNF280D, KCTD7, SH3KBP1, TSHB, GABARAPL2, SNCB, DYNC1I1, PDK4, FAM187B, SYNPO2L, ICAM2, SNX14, KCNQ2, CYTL1, ZNF516, PDHX, TJP2, SP100, C20orf96, CFAP298, KIAA0319, IL3, OSGEP, AFM, COX7A2, AIMP2, CTCFL, PLXNA3, SIPA1L3, METAP1, OR2D2, SLC22A13, BCL6, OR5AP2, CYB5B, SH2D3C, CES3, PACSIN3, PKHD1L1, RNF146, CLCNKA, PECR, H2AC12, LTBR, PHF12, PEX11A, FAM171A1, LTB4R, OXR1, PRCC, ARHGEF11, IL17A, RPGRIP1, RNF128, ZNF182, RNF168, VPS33A, CENPT, CSHL1, PIK3IP1, GAD2, SESN1, PAQR4, ADAMTS15, OR10G4, GRN, CMAS, PDYN, OTUD7A, CPNE4, DDHD1, KIAA1614, TARM1, MRE11, PDZD7, TSSK2, DYNC1I2, TENT4A, HOXD10, TAS2R10, SCN9A, TAF15, SLC22A3, AMOTL2, LRRC3, ST8SIA2, MUC7, PGBD5, GADD45A, OLIG3, CPA3, PTEN, SNN, CLDN10, OR14I1, CARD6, MID1, GPR21, PCDH8, IRF5, SLC17A3, PCSK1, FRS3, MPPE1, ACOT9, OXCT2, FGF5, GDNF, CENPI, SNAPC3, RPL30, SYT3, CYC1, CLEC16A, ARHGAP31, NLN, LSR, ARHGAP36, TOR3A, LSG1, IRS1, FAM47B, JAK2, SLC17A1, RAB11B, TANC1, GRM3, SLC22A2, PLEKHO2, ITGA8, LYPD1, SIGIRR, BKGD, ETHE1, AQP5, PIK3CA, MMP1, SNTG1, SUCNR1, AMMECR1, OR9K2, GALNT13, OR10X1, NHLH1, SEMA3G, VSIG8, WDR48, MFF, RTL9, ATP2C1, ARL4A, CHST15, S100A13, EPHB6, FYB1, MS4A14, CSN1S1, SLITRK1, NCOR2, VPS13B, ZMAT1, DGKA, POLB, CCIN, FMO1, LCNL1, NR4A1, FAM9C, OR51E2, SEMG2, KCNA7, SLAMF6, MEP1B, XCL1, FBXL17, ATG4B, CHRNA4, CKM, UBR3, IRF2BP1, TRIM10, TCF12, RNF144B, IL33R, KRT8, ZNF711, OR6P1, NUCLEOLIN, USF1, NPFF, BCAS1, APC2, RTL8B, VIPR2, SAMD9, SMARCD2, YWHAH, ZNF831, ZNF408, MAGEC3, STAC3, BRD2, NMUR1, KIF18B, FDXACB1, CHRNA10, KRT19, SAMSN1, MLC1, PDLIM7, SMAD4, CSF3R, BARX2, MST1, RPE65, PCDHGA11, BAP1, IFIT2, CANT1, HOXB6, EMB, TP53, TAPBP, SPHK1, ADAMTS13, DYNLL1, STAT2, IQUB, ITPKC, MGST2, MUCL3, SYNE2, TAS2R42, CDC25A, FAM171A2, ACSM4, TMEM132D, HEPH, CLIC5, RP1, GDF15, MYC, SLC18A2, GABBR2, EIF2B5, NLRC5, PCSK2, AOPEP, ITLN2, FAM8A1, ADCY10, KCND3, AGTR1, HOATZ, YAF2, PDILT, IL17C, DRC5, MMP20, HLA-DRB5, ZC3H15, OPN1LW, PCCA, HHIPL2, IBSP, PRORP, CNTNAP1, CCDC17, LYPD6B, TMEM71, ZHX2, SLC25A16, GPR50, ZBTB3, P2RX7, LCP2, SLC22A6, ACAP1, GABRB1, LCE3E, USP48, APOBEC1, GLE1, TYW3, OXCT1, ACTG2, ZSCAN29, DNAJC22, CASTOR2, TRAPPC2L, RUSC2, CPT1B, DPP8, OR51B4, ULBP1, RGL3, DNAH8, SPINT1, MYO3A, CLSTN3, TAX1BP1, MYL7, NDST2, CLDN17, FRMD1, PDIK1L, LNP1, TBC1D10A, HTATSF1, BRCA1, HAUS5, SERINC2, ARG2, KIF22, ASPM, SHC1, GRHL1, RSPO2, RADX, PAPOLA, ELF2, OR9G4, LPCAT2, PI15, ATP8A1, MAP3K13, ITPRID2, NRAP, SF1, TMEM214, DENND5B, SPAST, GKAP1, RNF185, SLC25A45, CUEDC1, RNF5, JAML, BSN, LGR4, FBXW5, ENPP3, RNF141, RINL, HAS2, TIMP1, SLC7A7, PHF8, PRKD3, PIAS3, WDR12, MMP24, CTDSP2, ZIC2, CEP43, STAM, WASL, NUMB, POLG2, ZFAND6, ZNF366, MSH4, DBR1, PTPN14, CYP7B1, CENPH, TBL2, TNFRSF1A, ZNF518B, SNX27, MMP16, ANGEL1, HSPA6, OR52E2, BMP3, POFUT2, LYZL4, PURB, CRYGC, FRA10AC1, SDHAF2, BCAM, ENC1, DCAF4L2, SDK2, IDS, VWA5B2, DCUN1D5, EIF4A3, PREX1, CPEB3, CPB1, CASP2, SPTY2D1, GTPBP10, GPC6, POU4F1, PODXL, USP44, RPTN, TTC4, TNFRSF13B, TLE3, ADRA2A, GPRC5B, AKT1, SHROOM2, ARID1A, ADAMTS10, SLC9A5, RBBP6, FBXO4, SAMD3
Column: 41467_2017_388_MOESM5_ESM.xlsx-Supplementary_Data_4-Supplementary_Data_4_MutSigCV_Analysis_of_the_Penn_BRCA_dataset
Caption: MutSigCV**4**  Supplementary Data 4

Genes (335): CPNE1, TACC2, RPL10, ZBTB3, CPXM1, IAPP, EDC3, ANKRD30A, GNB1, SLC22A25, KRTAP4-7, IGSF21, NFE2L3, OR52R1, C1QTNF5, PPDPF, WFDC6, FAM90A1, TP53, ECM1, RPTN, AHCTF1, SDS, BAX, DHRS4L2, PIGT, FETUB, EPHB6, DUSP10, EBP, IRS4, FXYD4, NTRK1, ACTG1, ZNF626, FUS, PLAC1, GATA3, UBE2G1, SETDB1, EFNA3, SHROOM4, HRC, OR52N5, LETM1, TNFAIP8, CBX8, SERPINI1, TM9SF4, KRT28, SPANXN3, TBX21, ATL3, APOBEC3B, SULT6B1, CNDP1, GRK1, CUL2, LRRC23, PWWP3B, CLEC10A, LARP1, DPP8, BEST3, RAB40C, GLYR1, HLA-B, MSH5, CST4, PAX2, HCRTR2, KPNA7, BSCL2, FARSA, ZFYVE19, DNAJC30, NUS1, ACTL8, LCE4A, PRCC, FOXO3, TOP2A, FANCL, SPP1, GIP, NDUFA10, KIAA0040, PLSCR3, APOF, CDH24, ATP2A1, TXNDC5, LRRC30, REG4, RGL3, EFNB3, DNTT, CLTRN, PRB2, FYB1, GSTM5, DCP1B, NAA10, PTEN, CRYBG2, IL32, SYT10, CFAP251, EPHX4, KCNB1, BTG2, TWSG1, KLHDC9, LRRIQ3, ARR3, HPCA, BCL6B, CDH1, TAS1R1, LILRB3, MAP3K13, EFS, FIGLA, MRPL24, DCAF11, TPT1, P4HTM, RHCE, C4orf17, UGT1A8, ZBTB4, TMEM79, B4GALNT1, AHSP, FCER1A, VKORC1L1, MARCKSL1, TPTE, PRUNE1, NRXN2, PCDHGA2, THPO, NDUFS1, ELAVL3, SETD7, PRAMEF10, KRT9, C11orf52, UFSP1, NEUROD1, USP6, CD209, NUF2, SP2, RPL8, TOMM70, PCIF1, IL25, FAM78A, SMARCC2, ERCC6, RHBDF2, TEAD2, GSTO2, TRAK1, OR2J3, NKTR, S100A7, RNASEK, C15orf40, ATP5MF, ROBO2, SLC23A2, HYDIN, RHEB, MRPL12, SRA1, SEC14L5, KIR3DL2, GPR151, VEPH1, JAKMIP2, PHF2, OR4K5, ZFP36, PRB4, LRRC43, DYNLT2B, CHCHD1, ABHD2, ICAM2, PIK3C2B, ADAMTSL1, HDAC1, FBXW2, BTRC, SPATA21, PPIAL4A, CSTA, AP1S1, PRUNE2, TICAM1, LCOR, RUNX2, MYOM1, IFI27, PAMR1, RPL14, KRTAP4-9, AVIL, NPC2, DCUN1D2, IMMP1L, PITPNM2, POLR2I, GBA1, PHAF1, TTLL5, SYNRG, NR1H3, PIH1D1, ASPN, GATC, ABI3BP, CD9, IRAG2, DDX27, SLC25A5, DDR1, CRTAC1, KBTBD6, KRTAP4-5, ACKR5, ACSS2, PRAMEF5, ZNG1A, ERGIC1, APOA2, BIRC5, SRP72, H3C13, CETP, E2F5, CRYGC, TBP, SPAG8, PPARA, TCF23, AQP7, POU2AF2, RB1, RO60, TIMP3, UGT1A3, PRH2, H2BC1, SLC16A1, AURKAIP1, CBFB, EPHX1, ZNF791, MSH6, SCN3B, SLC39A12, DSN1, MAGI1, TBX6, NF1, H2BW1, STAT4, LRP1, FRG1, UBTFL1, SLC22A9, NLRX1, TFE3, SYNGR1, FAM151A, CERCAM, TDG, ADAM7, LGALS2, C6orf89, KSR1, RAB40B, UBE2N, DPAGT1, CIAO2A, ISG20L2, MSI1, WBP1, PRMT8, CCDC66, RBMX, RCSD1, OR2G6, CNOT3, DCUN1D4, PCDHB4, EPHB1, RBP5, CDK12, C9orf78, JAZF1, NAP1L4, RLIM, FANCC, LGALS3, ARID3B, PRSS27, MRPL45, PLSCR1, MAPRE3, OR8D4, CR1L, PPP1R11, SMTNL2, PIR, AXL, LILRB1, OPN5, ANXA13, MUC4, RETNLB, DFFA, FOXD4L4, LACRT, CCR7, PABPC1, RPL29, JAK3, TFPI2, PPRC1, M6PR, RP1L1
Column: 41467_2017_388_MOESM6_ESM.xlsx-Supplementary_Data_5-Supplementary_Data_5_MutSigCV_Analysis_of_TCGA_BRCA_dataset; 41467_2017_388_MOESM6_ESM.xlsx-Supplementary_Data_5-Unnamed_1; 41467_2017_388_MOESM6_ESM.xlsx-Supplementary_Data_5-Unnamed_2
Caption: MutSigCV42 analysis identified only TP**5**  Supplementary Data 5

Paper: PMC5567274
